Paper: PMC10257670
Source: Rummagene, which extracts columns of genes from supplementary tables. Genes are given as human symbols even where the study used another organism, and not in the table's order.

Column: 41467_2023_Article_39185.pdf-11-TGFBR3
Genes (6): BSX EXT1 GDF7 PTCH1 SALL1 TYMS

Column: 41467_2023_Article_39185.pdf-11-PLAG1
Genes (6): FGF8 GLI1 ONECUT2 OTP PAX6 PTPN3

Column: 41467_2023_Article_39185.pdf-18-LEF1
Genes (8): ASPH CTSH GINS1 MAGED1 MCAM PGR TES TSPYL5
